Paper: PMC3648789
Source: Rummagene, which extracts columns of genes from supplementary tables. Genes are given as human symbols even where the study used another organism, and not in the table's order.

Column: v1.xml-Table_2-Relatedgene_s
Genes (15): CDH3 COL13A1 CPNE4 EPB41L4A FUT6 GRK5 KIAA0040 OSBP2 PRKCH RAP1GDS1 SCGB1D4 ST8SIA5 TRIM69 VWA8 ZCCHC24
